Paper: PMC11405040
Gene lists read by software from the paper's tables and supplementary files (Rummagene). Names were converted to human gene symbols, whatever the organism studied; row order is not kept.

Column: jci-134-175023-s100.pdf-6-meFUBP1; jci-134-175023-s100.pdf-18-Unnamed_2; jci-134-175023-s102.xlsx-Figure_6F-Unnamed_1; jci-134-175023-s102.xlsx-Supplemental_Figure_6E-Unnamed_2
Genes (6): BRD4 PRMT5 PDK1 SLC7A11 FUBP1 MTAP

Column: jci-134-175023-s101.pdf-31-meFUBP1; jci-134-175023-s101.pdf-35-IP_FUBP1; jci-134-175023-s102.xlsx-Figure_6C-Unnamed_1; jci-134-175023-s102.xlsx-Supplemental_Figure_6B-Unnamed_2
Genes (5): FUBP1 PDK1 MTAP PRMT5 SLC7A11
